Gene lists read by software from the paper's tables and supplementary files (Rummagene). Names were converted to human gene symbols, whatever the organism studied; row order is not kept.

Genes (5): DNMT3A, JAK2, SF3B1, TET2, ZRSR2
Column: 41591_2025_3716_MOESM2_ESM.xlsx-Supp_Table_1-Gene_with_maximal_CH_VAF

Genes (12): ASXL1, CBL, DNMT3A, GNB1, IDH1, IDH2, JAK2, PPM1D, RUNX1, SF3B1, SRSF2, TET2
Column: 41591_2025_3716_MOESM2_ESM.xlsx-Supp_Table_4-Gene

Genes (45): ASXL1, BCOR, BCORL1, BRCC3, CALR, CBL, CEBPA, CSF1R, CSF3R, DDX41, DNMT3A, ETV6, EZH2, FLT3, GATA2, GNAS, GNB1, IDH1, IDH2, JAK2, KDM6A, KIT, KRAS, MPL, NF1, NPM1, NRAS, PDS5B, PHF6, PPM1D, PTPN11, RAD21, RUNX1, SETBP1, SF3B1, SMC1A, SMC3, SRSF2, STAG2, TET2, TP53, U2AF1, WT1, ZNF687, ZRSR2
Column: 41591_2025_3716_MOESM2_ESM.xlsx-Supp_Table_10-Gene

Genes (23): ASXL1, BCOR, BRCC3, CALR, DNMT3A, GNB1, IDH1, IDH2, JAK2, KRAS, MPL, NF1, PDS5B, PPM1D, PTPN11, RUNX1, SETBP1, SF3B1, SRSF2, STAG2, TET2, TP53, U2AF1
Column: 41591_2025_3716_MOESM2_ESM.xlsx-Supp_Table_11-Gene

Genes (912): A1BG, AAK1, ABCC4, ABCC5, ACSL4, ACSM3, ACY3, ADA, ADGRE5, ADGRG1, ADGRG6, ADGRL4, AFF1, AGPAT5, AGPS, AHNAK, AHR, AHSP, AIM2, AKAP12, AKAP13, AKAP19, ALDH5A1, ALOX5AP, ANAPC11, ANGPT1, ANK1, ANKRD27, ANKRD28, ANTXR2, ANXA1, ANXA2, ANXA5, AOAH, APOC1, APOE, APP, AQP1, ARHGAP10, ARHGAP22, ARHGAP24, ARHGAP29, ARHGEF12, ARHGEF6, ARID5B, ARL4A, ARL4C, ARMC8, ARPP21, ARSG, ASAP1, ASPM, ASRGL1, ATAD5, ATP10A, ATP2B1, ATP6V0A2, ATP6V0B, ATP8B4, AVP, AXL, AZU1, BAALC, BACE2, BACH2, BAHCC1, BANK1, BASP1, BCL11B, BCL2, BGN, BIRC3, BIRC5, BLK, BLNK, BLVRB, BMP2K, BMPR2, BRCA1, BRCA2, BRIP1, BST2, BTG1, BTG2, C12orf75, C1QBP, C1QTNF4, CA1, CA5B, CACYBP, CALCOCO2, CALCRL, CALD1, CALM2, CAMK1D, CANX, CAPG, CASP3, CAST, CAT, CAV1, CAVIN1, CAVIN2, CBFA2T3, CCDC141, CCDC28B, CCDC50, CCL4, CCL5, CCN2, CCNB2, CCND3, CCR7, CCR9, CD2, CD226, CD24, CD247, CD34, CD36, CD37, CD38, CD3D, CD3E, CD3G, CD4, CD40, CD48, CD52, CD53, CD59, CD63, CD7, CD74, CD79A, CD79B, CD84, CD8A, CD9, CD96, CDC6, CDCA7, CDH1, CDK13, CDK15, CDK4, CDKN3, CDT1, CEBPA, CEBPD, CELF2, CELSR1, CENPF, CENPH, CENPK, CENPM, CENPU, CENPX, CEP126, CFD, CHAF1A, CHEK1, CIITA, CKS1B, CLC, CLEC11A, CLEC12A, CLEC14A, CLEC2D, CLEC4A, CLEC4C, CLIC3, CLNK, CLSPN, CLU, CMAS, CMBL, CMTM7, CMTM8, CNKSR3, CNPY3, CNRIP1, COBLL1, COL3A1, CORO1A, COTL1, CP, CPA3, CPNE5, CPPED1, CRHBP, CRIP2, CRYBG3, CSF2RB, CSF3R, CST3, CST7, CSTA, CTBP2, CTNNBL1, CTSC, CTSG, CTSW, CTSZ, CX3CR1, CXCR4, CYBB, CYCS, CYGB, CYSLTR1, CYTH4, CYTIP, CYTL1, DAB2, DBI, DCTPP1, DCXR, DDAH2, DDI2, DDIT4, DDX11, DENND10, DENND1B, DENND2D, DEPP1, DEPTOR, DGKD, DHFR, DHRS11, DLC1, DNAJC9, DNMT1, DNMT3B, DNPH1, DNTT, DOK2, DPF1, DPYSL3, DSTN, DTL, DTYMK, DUT, DYNLT5, DYRK2, DYRK3, EBF1, ECE1, EFEMP1, EFHD2, EFNB2, EGFL7, EIF2AK1, EIF4EBP1, EIF5A, ELANE, ELK3, ELOVL6, EMCN, EMID1, EMILIN2, EMP1, EMP3, ENTPD1, EPCAM, EPOR, ERBIN, EREG, ERN1, ETS1, EVI2B, EVL, EXD3, FADS1, FADS2, FAM107B, FAM178B, FAM89A, FANCI, FAT3, FBN1, FBXO7, FCER1A, FCER1G, FCER2, FCGR2B, FCGR3A, FCGRT, FCRL1, FCRL2, FCRL3, FCRL5, FCRLA, FEN1, FERMT3, FES, FGD2, FGFBP2, FGL2, FHL1, FILIP1L, FKBP3, FLNA, FN1, FNBP1, FOS, FOXO1, FREM1, FRMD4A, FRMD4B, FXN, FYB1, FYN, GAB1, GAPT, GAS6, GASK1B, GATA1, GATA2, GBP2, GBP5, GCSAML, GDF11, GIMAP1, GIMAP4, GIMAP7, GINS2, GLIPR1, GMNN, GMPR, GNG2, GNLY, GPATCH4, GPI, GPR183, GPR65, GRAP2, GRK4, GRN, GSDME, GYPC, GZMA, GZMB, GZMH, GZMK, GZMM, H1-2, H2AZ1, HBB, HBD, HBS1L, HCST, HDAC9, HDC, HELLS, HEMGN, HERPUD1, HGF, HHIP, HLA-DMA, HLA-DMB, HLA-DOB, HLA-DPA1, HLA-DPB1, HLA-DQA1, HLA-DQB1, HLA-DRA, HLA-DRB1, HLA-E, HLX, HMGB2, HMHB1, HNRNPAB, HOPX, HOXA9, HPGD, HPGDS, HPS4, HSPA5, HSPD1, HSPG2, HYAL2, ICAM4, ID2, IDS, IGFBP4, IGFBP7, IGLL1, IGSF10, IGSF6, IKZF2, IKZF3, IL10RA, IL17RE, IL2RB, IL2RG, IL32, IL33R, IL6ST, IL7R, IMPDH2, IRF7, IRF8, IRX1, ISG20, ITGA2B, ITGA4, ITGAE, ITGAL, ITGAX, ITGB2, ITGB7, ITGB8, ITM2C, JAK2, JCHAIN, JMJD1C, KBTBD11, KCNH2, KCNK17, KIF11, KIF15, KIF2A, KIFAP3, KIT, KLF1, KLF2, KLF6, KLRB1, KLRD1, KLRF1, KLRG1, KRT1, LAMA4, LAPTM5, LAT, LBH, LCK, LCN6, LCP1, LDB1, LDB2, LDHA, LEF1, LGALS1, LGALS8, LHPP, LIG1, LIG4, LILRA4, LILRB4, LIMD2, LIMS1, LITAF, LMNA, LMNB1, LMO2, LMO4, LRIG1, LST1, LTA4H, LTB, LTBP1, LTC4S, LXN, LY6E, LY86, LYAR, LYL1, LYST, LYZ, MACROH2A1, MAD2L1, MAF, MAMDC2, MAML3, MAN2A2, MANF, MAP7, MARCHF1, MARCKS, MARCKSL1, MAX, MBOAT2, MBOAT7, MCM10, MCM2, MCM3, MCM4, MCM5, MCM6, MCM7, MDFIC, MDK, MDM2, MED12L, MEF2A, MEF2C, MEX3B, MGST1, MICAL2, MICOS10, MINPP1, MKI67, MLC1, MLXIP, MME, MMRN1, MMRN2, MND1, MNDA, MOB1B, MPC2, MPEG1, MPIG6B, MPO, MPP1, MPST, MRAS, MRC2, MRPL14, MRPS26, MS4A1, MS4A2, MS4A3, MSI2, MT1X, MT2A, MTHFD1, MTHFD2, MTSS1, MTURN, MTUS1, MYADM, MYB, MYBL1, MYC, MYH10, MYLK, MYO1G, MZB1, NAA38, NAP1L1, NBAS, NCF1, NCOR2, NDRG2, NECAB1, NEGR1, NFATC4, NFIA, NFIB, NFIL3, NFKB1, NHP2, NICOL1, NKG7, NLK, NME1, NME4, NMNAT3, NMT2, NOLC1, NPR3, NPW, NR2F2, NREP, NRGN, NRIP1, NRP1, NRXN2, NUDC, NUP98, NUSAP1, NYNRIN, ODC1, ORC6, OSBPL10, OSBPL3, OTULINL, P2RX1, P2RX5, P4HA2, P4HB, PA2G4, PABPC4, PAG1, PAICS, PALLD, PBX1, PBXIP1, PCDH9, PCLAF, PCNA, PDCD4, PDIA3, PDIA4, PDIA6, PDLIM1, PDZD8, PECAM1, PGM2L1, PHACTR1, PHF6, PIEZO2, PIK3CB, PIM1, PKIG, PKM, PLAC8, PLCXD1, PLD4, PLEK, PLIN2, PLPPR3, PLXDC2, PLXNC1, PODXL, POLD2, POLE3, POLR2J, POLR2L, POSTN, POU2F2, PPIB, PPIF, PPP1R14A, PPP1R14B, PPP2R5C, PPP3R1, PRCP, PRDM1, PRDX4, PRF1, PRIM1, PRKACB, PRKAR2B, PRKCH, PRL, PRMT2, PROM1, PRSS2, PRTN3, PRXL2C, PSD3, PSTPIP2, PTGDR, PTGDS, PTH1R, PTMS, PTPN4, PTPRB, PTPRC, PTPRE, PTTG1, PXDN, PYCARD, PYGL, PYHIN1, RAB11FIP1, RAB27B, RAB30, RAB32, RAD51AP1, RAG1, RAG2, RALGPS2, RAMP2, RAN, RANBP1, RAP2B, RAPGEF5, RASD1, RASGRP1, RCSD1, REEP5, REL, REN, REXO2, RFC3, RFC4, RFLNB, RFX7, RGCC, RGS1, RGS10, RGS18, RIF1, RIOX2, RIPOR2, RIPOR3, RNASE1, RNASE2, RNASE3, RNASE6, RNASEH2C, RNF152, RORA, RORC, RPA3, RPGR, RPN1, RPS6KA5, RRM1, RUNX1, RUNX2, RUNX3, RUVBL1, RXFP1, RYR3, S100A10, S100A11, S100A13, S100A6, S100Z, SACK1F, SAMD3, SAMHD1, SASH1, SATB1, SCIMP, SCN3A, SCN9A, SCPEP1, SCT, SDF2L1, SEL1L3, SELL, SEMA3C, SEMA4D, SEPTIN11, SERPINB10, SERPINB6, SERPINE1, SESN3, SGO1, SH2D1A, SH2D4B, SHTN1, SKAP1, SKIL, SLAMF6, SLAMF7, SLBP, SLC10A5, SLC12A6, SLC14A1, SLC18A2, SLC27A2, SLC2A5, SLC39A4, SLC40A1, SLC45A3, SLFN12L, SLFN5, SMAD1, SMARCD2, SMC1A, SMC2, SMIM1, SMIM10, SMIM24, SNRPG, SNTB2, SNX2, SNX5, SOCS2, SOCS3, SOD2, SORL1, SP140, SPARC, SPARCL1, SPECC1, SPI1, SPIB, SPINK2, SPOCK2, SPON1, SPON2, SPTBN1, SRGN, SSBP2, SSR4, ST8SIA6, STAM, STAP1, STK17A, STK17B, STON2, STT3A, STXBP5, STXBP6, SUCLG2, SULF2, SUPT16H, SYNE1, SYNE2, SYNE3, SYNGR1, SYT2, SYTL3, TAGLN2, TAL1, TAOK3, TAPT1, TARS1, TBC1D9, TCF3, TCF4, TCF7, TCP11L2, TDRKH, TENT5A, TERF2, TESC, TESPA1, TFPI, TFR2, TFRC, TGFB1, TGFBI, TGFBR3, THRA, TIFAB, TIMELESS, TIMP1, TIMP3, TJP1, TLE3, TLE4, TLN1, TLR10, TM4SF1, TMEM141, TMEM14B, TMEM14C, TMEM154, TMEM230, TMEM243, TMEM65, TMOD3, TMT1A, TNFAIP8, TNFRSF13B, TNFRSF13C, TNFRSF18, TNFRSF4, TNFSF13B, TNK2, TOP2A, TOP2B, TOX2, TPM1, TPM4, TPSAB1, TPSB2, TPSD1, TRAF3IP3, TRAPPC6B, TRIB2, TSC22D1, TSC22D3, TSPAN2, TST, TTC27, TTN, TUBA1A, TUBA1C, TUBB4B, TUBB6, TYMS, TYROBP, UBE2C, UCP2, UGCG, UHRF1, UNC13C, UNG, UROD, UROS, USP1, UTRN, VAMP5, VASP, VIM, VKORC1L1, VPREB1, VPREB3, VWA5A, VWF, WDR43, WDR49, WEE1, WWOX, WWTR1, XRCC2, YARS1, YBX3, ZBTB16, ZBTB20, ZCCHC7, ZDHHC14, ZDHHC2, ZEB2, ZFP36L1, ZFPM1, ZMYND8, ZNF217, ZNF385D, ZNF608, ZSCAN18, ZWINT
Column: 41591_2025_3716_MOESM2_ESM.xlsx-Supp_Table_13-Gene

Paper: PMC12283346
